Paper: PMC2775068
Source: Rummagene, which extracts columns of genes from supplementary tables. Genes are given as human symbols even where the study used another organism, and not in the table's order.

Column: v1.xml-Table_1-Unnamed_0
Genes (34): LNPEP, HADHB, MTDH, SCAMP3, ESYT2, RAP2C, STX8, FLOT1, GNA11, LCK, MLEC, RAP2A, TMX1, VAMP7, SLC1A5, ZDHHC20, GNAQ, GNA13, SCAMP2, EBAG9, SNAP23, ABHD17B, ABHD16A, VANGL1, AGPAT1, CANX, SCAMP1, PI4K2A, CD3D, STX12, RHBDD2, HMOX2, RAP2B, IGSF8
